Paper: PMC3674592
Gene lists read by software from the paper's tables and supplementary files (Rummagene). Names were converted to human gene symbols, whatever the organism studied; row order is not kept.

Column: ar4082.nxml--Locus_name
Caption: Cameroonian RA cases and controls collected previously [**2**]  Single-nucleotide polymorphisms used to compute the genetic risk scoreCD2/CD58FCGR2AMMEL1/TNFRSF14PTPN22PTPRCAFF3CD28CTLA4RELSTAT4DNASE1L3/PXKIL2/IL21RBPJGIN1/C5orf30CCR6HLA-DRB1 0401 tagPRDM1TAGAPTNFAIP3 locus 1TNFAIP3 locus 2TNFAIP3 locus 3BLKCCL21TRAF1/C5IL2RAPRKCQKIF5A/PIP4K2CCD40IL2RB
Genes (19): AFF3 BLK CCL21 CCR6 CD28 CD40 CTLA4 FCGR2A IL2RA IL2RB PRDM1 PRKCQ PTPN22 PTPRC RBPJ REL STAT4 TAGAP TNFAIP3
